Paper: PMC9683958
Source: Rummagene, which extracts columns of genes from supplementary tables. Genes are given as human symbols even where the study used another organism, and not in the table's order.

Column: 6009787.f1.docx-1-3
Caption: All supplementary materials are provided in the supplementary file. Table S1: Donor demographics and clinical information. Table S2: Proteins identified from spots changing with Aging (spots with >3 protein identifications were not included in downstream pathway analysis). Table S3: Proteins identified from spots changing with AMD (spots with >3 protein identifications were not included in downstream pathway analysis). Table S4: Proteins identified from significantly altered spots from our previous studies and included in the IPA analysis  Click here for additional data file
Genes (29): ALDH9A1, ARSA, ATP5F1B, CTSD, DLST, DNAJA2, ECI1, ENO1, ERP29, FGG, GDI2, HMGCS2, NHERF1, PA2G4, PDIA6, PGAM1, PIP4K2C, PM20D2, PNPO, PRDX3, RAB11A, RAB14, RHO, RHOA, RUVBL2, SAG, SNX5, TPP1, UQCRC1

Column: 6009787.f1.docx-3-
Genes (20): AK1, APOA1, ATP6V1E1, CKM, COMT, CTSB, CTSD, ENO3, GSTP1, PDIA6, PDXP, PSMC3, RAB11A, RAB6A, RDH11, RDH5, ST13, TUBA1B, TXNDC5, UBE2K

Column: 6009787.f1.docx-6-
Genes (24): ATP5F1A, ATP5F1B, ATP5F1D, CAT, COX6B1, CRABP1, CRYAA, EIF4H, GSTP1, HSP90AA1, HSP90AB1, HSPA1A, HSPA8, HSPA9, HSPB1, HSPD1, IMMT, INSR, PKM, PSMA1, PSMA3, RLBP1, SOD2, TUFM

Column: OMCL2022-6009787.pdf-7-Gene
Genes (21): AKR1B1, ALDOC, ATP5PD, CKB, CTSD, ENO1, GAPDH, GLUL, GNB1, HMGCS2, HSPD1, IDH1, MDH1, NDUFS3, PGAM1, PHB1, RAB18, RLBP1, TF, TPP1, TUFM

Column: OMCL2022-6009787.pdf-11-RAB6A
Genes (16): ALDH9A1, ENO1, GGPS1, GLUL, GSTP1, HMGCS2, IDH1, NDUFV2, PPA2, PRDX3, RAB7A, RBP1, RLBP1, SOD1, SUMF2, TUFM

Column: OMCL2022-6009787.pdf-13-ACTB
Genes (7): ACY1, ALDH2, ECHS1, HSPA9, PDIA3, PGAM1, RHOA

Column: OMCL2022-6009787.pdf-17-NFE2L2
Genes (5): CUL4B, IFNG, IL15, MYC, TNF

Column: OMCL2022-6009787.nxml--Gene
Caption: For the comparison between MGS stages, 23 spots changed with disease progression (**Table 2**)  Proteins identified from spots changing with AMD (3 or less protein ID spots)APOA19RAB6A3SOD1PRDX3ENO110GLUL144RBP1ALDH9A1SUMF2PPA2NDUFV25ACTBHSPA9RHOAALDH2PDIA3ECHS1ACY1
Genes (18): ACTB, ACY1, ALDH2, ALDH9A1, APOA1, ECHS1, ENO1, GLUL, HSPA9, NDUFV2, PDIA3, PPA2, PRDX3, RAB6A, RBP1, RHOA, SOD1, SUMF2
